Gene lists read by software from the paper's tables and supplementary files (Rummagene). Names were converted to human gene symbols, whatever the organism studied; row order is not kept.

Genes (8): HLA-B, HLA-A, HLA-DPA1, HLA-DRB3, HLA-C, HLA-DRB4, HLA-DPB1, HLA-DRB5
Column: pntd.0012971.s001.xlsx-HLA-HLA

Paper: PMC12680330
